Paper: PMC8918690
Gene lists read by software from the paper's tables and supplementary files (Rummagene). Names were converted to human gene symbols, whatever the organism studied; row order is not kept.

Column: fonc-12-854773.nxml--Methylation_enzymes
Caption: erasers to locate appropriately. Different histone methylation sites are catalyzed by specific enzymes ( **Table 2**)  Major groups of histone methylation regulators in PCWriterEZH2PRMTsPRMT5EraserJMJDsKDM3AKDM4AKDM4BKDM4DKDM5AKDM6B
Genes (8): KDM5A, KDM3A, KDM4B, PRMT5, KDM6B, EZH2, KDM4A, KDM4D
